Paper: PMC6876874
Gene lists read by software from the paper's tables and supplementary files (Rummagene). Names were converted to human gene symbols, whatever the organism studied; row order is not kept.

Column: pone.0225801.s019.xlsx-S3B_Table-Unnamed_5
Caption: project and 2,065 overlapped with repeat regions downloaded from UCSC table browser RepeatMasker track (**S3A Table**)  List of regions larger than 1kb after in silico restriction.S3A. List of regions that remain larger than 1kb after in silico restriction with AluI, SaqAI, MvaI and HinfI restrictases. S3B. Additional information about 299 of regions that remain larger than 1kb after in silico restriction with AluI, SaqAI, MvaI and HinfI restrictases and do not overlap with gaps, repeat or blacklisted regions.(XLSX)  Click here for additional data file
Genes (111): JAKMIP3 BDH1 NOC4L TEX29 TEX19 ZNF516 NKD2 LRCH3 TRPM2 RIMBP2 CTDP1 SHC2 F7 ASAP2 ADAMTS2 ADGRA1 CUL4A ZNF717 TBCD GMDS ATP9B SLC12A7 NFATC1 AFDN CCDC149 SLC9D1 C1QTNF8 PRKAR1B RASA3 IGFN1 TSNARE1 TMEM132D TSPAN9 UNKL TMEM44 SPATC1L SKI MUC4 RAB31 AGAP1 SMYD3 CEP72 PCGF3 ZAN TERT KCNG2 ZNF343 RPTOR TXNRD2 MAD1L1 CCNY PCYT1A SLC1A7 ZNF658 EXOC2 GEMIN4 NRIP1 TPO NLRP4 ADCK5 TNK2 VIPR2 SNTG2 UST TUBGCP2 ADARB2 CAMSAP1 EFCAB6 RUBCN ABCC5 RPS6KA2 FLT4 CACNA1B CHMP1A ANKRD11 CDH4 PRDM15 TOLLIP ESYT2 MCF2L FSTL4 PITPNC1 SAMD11 GRK1 OSBPL2 PPP2R2D DLGAP2 PTPRN2 TMEM163 BRSK2 NEDD4L TACC2 FAM20C PAQR5 CFAP46 DHRSX POMT1 ABCG8 INPP5A ANO9 CFAP61 COL4A2 KBTBD11 SMOC2 SLC6A3 EIPR1 HERC2 PPP2R3B VPS53 DIP2C GTPBP6

Column: pone.0225801.s022.xlsx-S6a_Table-S6a_Table_List_of_genes_upregulated_in_ICM_compared_to_TE
Caption: least 3 overlapping datasets 210 and 221 for ICM and TE, respectively (S13B Fig, **S6 Table**)  Integration of RAT-ChIP and published expression data of bovine ICM and TE.S6A. List of genes upregulated in ICM compared to TE. S6B. List of genes upregulated in TE compared to ICM. S6C. List of genes and their TSS coordinates that are upregulated in ICM compared to TE in at least 3 different datasets. S6D. List of genes and their TSS coordinates that are upregulated in TE compared to ICM in at least 3 different datasets.(XLSX)  Click here for additional data file
Genes (1993): LARP7 ZC3H8 FAM117A TWIST1 ALOX15 RCN1 SUOX RGS20 SLC38A2 COMMD8 CITED2 ERGIC3 SNRPF NREP G3BP1 RPS17 SEZ6L2 XRN2 SLC9A9 ZEB1 SPINK4 RPL30 ZNF200 C4BPA EMC6 RNF122 ADRB2 GGT1 TNP1 TNS4 MON1B CAPN5 UBXN2A HSP90AA1 SRSF10 ZNF572 SPEN CSTB ELAVL3 POLR3G IFT22 EVI2B MRPL32 IL13RA1 ANKRD31 FOXR1 MARCHF3 JPH1 RHOF EIF4A2 FAR2 TRMT13 RCL1 CDK4 CHSY1 RAD18 TIAL1 TFCP2 PTEN SPON1 NUP153 DDAH1 TTC28 HPS4 MRPS16 MTFR1 WDR77 SLC6A1 SLC23A2 RRP12 B2M KLK6 FKBP9 MCTP1 ERC1 SORL1 HSPA9 PIGH LSG1 MAGEA10 MCC SRSF7 ABLIM3 PPP2R5E THAP1 PRKAR1A EFEMP1 THAP12 CCNA1 MAMSTR ENO1 SF1 NUFIP2 GPBP1 COX6B1 IFT81 CREBBP ECI1 PRMT7 EFCAB7 TP53 USP1 POLD3 CA2 CDC37 ARF5 RPS9 CEP120 SMARCA2 TFPI2 PSMA5 PRICKLE1 SAFB2 TMEM219 BTG2 CHN1 C1R MTERF1 ASB8 GRPEL2 MAP7D3 KLF6 USP32 OSBPL6 ZNF619 RPL38 ELOVL4 GABRG1 SERF1A PCBP2 DMTF1 TLE4 TSEN34 POU5F1 TCFL5 DNAJC22 SEMA6B FABP7 MFSD2B OR51M1 TMLHE NOSTRIN MAPRE2 RND1 RGS22 IRGQ DUSP11 MICAL2 SALL4 BEND4 ENC1 CAPN7 CHCHD4 INTS6 JKAMP LINS1 KLK8 NUFIP1 TUBA1A TUBA8 ARIH2 NEFH CCDC138 RPF2 ZC3HAV1 JUN WDR54 RRAD CCT3 PYCR2 C1S RASSF8 POLR1H MIS18BP1 IFT56 RARS1 FOSB RESP18 PDSS1 AEBP2 ERH ACER3 BOD1 RPIA ARL4A HEBP1 PECR ABAT CNOT9 MRPS9 MCEE NOLC1 TOB1 ZNF623 TFB1M MAP7D2 FOLR3 TMEM131L WDR75 MRPS5 PLA2G7 DKC1 SLIT2 HNRNPA1L2 PHLDA1 USP10 PLIN2 ALMS1 CDC42EP3 IHH TCF7 ZMYND8 SFT2D1 CDKL2 UQCC4 GPC5 KDM4A ZIC3 PRKDC AMDHD1 PSMD2 SSR3 TMEM107 DCPS HELLS DPYSL2 MPHOSPH10 FITM2 F5 WNT16 MAGEF1 CDC5L KDR HDAC3 CLIP2 PTTG1 PRKD3 RPS14 PSMC3IP ZNF148 GLMN SPTBN1 FABP3 ZNF547 ZNF503 SH3GLB1 ZNF22 RALGPS2 DHX9 TACC1 SLC1A4 TMEM50A PCP4L1 MED30 KANK2 PAX8 ACTRT3 ZAP70 ETS2 NANOG GLE1 MOSPD1 FCGR2B PTN TGFB1 NOP16 RAVER1 GKN2 DDIT4 ZNF567 SYT11 MORN2 HSPA6 TIMELESS PPP1R14B RPS27L TIMM8A FNBP1 MELK ADAT3 KRR1 MTF2 ZNF569 CTBP2 GLUD1 LUC7L3 UBE2E1 SLC8A1 METTL3 ATP6V1C2 ATF2 FOXC2 CCN1 PSPH SNX5 GTF2H3 PHLDB2 PRPF8 ARRDC4 TRNAU1AP STAT3 EIF3I KATNAL2 ATP5MF TNFSF9 AKR1E2 ATP8B4 DGAT2 COLGALT1 SH2D4B FBXO30 B9D2 PRCC TNFAIP6 PCYOX1 ATOH1 BUD13 PRKCI DPYSL5 INTS3 IK MAFF METAP2 LSM7 HTATSF1 WNK2 PDE4D TMEM98 GAR1 CCT6B TNRC6A ESCO2 MPZL3 NDC80 TSC22D1 TIMM22 RPL14 PELI1 CHRM4 TUBD1 TMEM81 SIRT1 EPS8 EXOSC1 NETO2 PAXIP1 H2AZ1 GLRX5 DHX36 CATSPERB PHACTR4 DAB1 SP5 CASP3 HHEX CSTF3 COL5A2 SLC6A20 ZSCAN2 NES CTSS STAT1 NXT1 MED6 PEG3 TRAP1 MSH2 GEMIN4 CDK8 CCDC88C SLC29A1 MFSD2A VIM ZNF462 GNL3 JAK2 PRKAG1 AK3 RAD21 PPIH DHX15 PPP2R2A PRKCB U2AF1 SHF NUP88 RPAP2 CCDC127 ST3GAL2 CCT2 OLFML3 AVIL TSKU MED27 LPIN2 STIL NSD3 TRIM64 HAPLN3 ID2 CATSPERG ACOT11 SERPINF2 SAT2 RB1CC1 RTN4IP1 STAT4 PCOLCE FNTB SFI1 PRKACB NONO ILF2 SPTY2D1 CORO2A IL7 TSPAN14 IFT38 TRPM6 LGALS9 FRMD5 RPL8 SH2D5 ARL4D ARL6 CDK5RAP3 TIPIN FNBP1L CCNL2 PYCR3 DCAF1 DISP3 SLC25A20 PRSS2 TSR2 CDKN1C BEX2 SCD5 GSC SNCB MED20 REPS2 ITPRIP DDX5 CLDN14 SKOR1 SCAMP1 ANKRD17 GJB5 SPCS1 MAN1A1 TRIM36 CMYA5 PPID HINT2 P4HA3 MEIS2 PPP1R10 PHF12 DYNC2I2 IGFBP3 DNAJC12 IRAG1 ZNF382 CACHD1 C3 TENT2 EIF4A3 TRMT10C CCNB1 YBX1 CA4 FRZB RNF19B CXXC5 UGT8 NOP10 TEDDM1 SAP30BP RPSA RBM28 LSM8 DLAT RBM15B L1CAM AREG SAP30 DOCK10 GFER MLLT1 PPIE MLLT11 RPL11 PLCB1 UBTF MCAT EIF1B BPIFA1 SMAD2 BAG3 EIF1 PYGL ACVR1B ZNF407 RANBP3L TUBA4A HSPA2 SCOC NME4 SMUG1 ADGRF5 BYSL DTX3 SIAE VMA22 AKAP12 COQ3 CRYBG3 DPYS NEFL DUSP4 MEF2A ATF3 SEPTIN4 KPNA3 SLC39A10 PLAT TAF9 CREBZF ARMCX2 ISM1 ITPKA SPRY2 ATOX1 GNAT1 HNRNPM RPL21 GJA4 LAPTM4B IFITM1 SMARCA4 TFB2M MEP1B RFC3 CYGB SRP9 DGKA PAPOLG TUBB2B USP7 ATF7IP ARGFX EMG1 SLC6A8 CSDE1 ZNF215 SPRY4 RC3H2 CNR2 FAM149A FASTKD5 HADHB MYCN AGPS RCC1 CDH2 MRS2 KRT6A LEO1 HERC5 SSX2IP RPL13 PPP2R2B VWF CHEK1 NLE1 PHLDA2 H2AZ2 ILF3 HDAC2 SF3B6 IER2 MCM7 ROBO1 RBPJ GSPT2 FAM13A SPESP1 SGPP2 LYPD1 FBXL20 KNOP1 NAA50 RPS12 GFPT2 TERB1 ADAMTS1 KCTD4 PCLAF RNF44 POFUT3 CNN1 TRA2B F2R BCL2L14 FGF16 SAFB PDE1B AURKAIP1 NASP OCLN TUFM EIF4E2 RBM25 DHX16 NNT ITPA SUPT5H NXPH4 GNG11 PCNA HAUS4 NAT10 MYLIP GNL2 ICAM2 ZZZ3 GTF2F2 ZNF304 APBA2 SPP1 RBM20 PPP1R15A RPL24 GRPEL1 AKIRIN2 GADD45B SIPA1L1 RHOB SMS ACVRL1 ZCCHC3 NFKBIZ OGA RNF125 GTPBP10 CIBAR1 NGFR JAG1 TNRC6C POLA2 PALB2 KRAS MRPL15 GAMT PMP22 MGA TGIF2 DBNDD2 MCM10 EXT1 BCL2L12 NSMCE2 CLU USO1 ATP10A EHMT1 SNRNP25 NDUFC2 TANC2 MID1 CENPF ISCA1 RBM12B PPP4R3A IPO4 DDX6 KCNK2 POGZ SLC16A11 RASGEF1B PTBP1 AUTS2 AKAP8 PLAUR PSME2 HNF4G NABP1 JMJD1C ARMC1 IARS1 SSB ANAPC1 ATIC CFTR PSMB3 GFOD2 TTC19 RBM4 KIF27 HSPA1L RFC4 ATF4 RPRD2 GRP NKAIN1 CARS2 FAM117B TOMM5 LRRN4CL RPL26L1 ASNS FOXG1 HAMP LBH HSPH1 FBLN1 CBR3 EXOSC3 ARHGEF2 SAP18 TRIM28 RPL32 ARHGAP9 DEK RIOK2 HSPBAP1 GTPBP3 UTP3 LMO3 MTPN TRIM6 HSPA1B ARG2 MTHFS KARS1 RPS18 TMEM138 RNF152 YTHDF1 CLDN10 GRAMD1A FLCN NMNAT1 SH3GL2 NME5 H3-3A MAP3K8 RHOT1 RNF130 MCL1 GEMIN6 OSER1 PDRG1 COL4A1 SOCS5 CD226 FST EIF3D ZMIZ2 SPIN2A GPRIN2 HABP4 ZC3H7A VPS53 ZNF830 EBNA1BP2 CBX6 PPP1R8 ERC2 NSL1 TBX18 RAD54L GIMAP4 MED13 SIRAL1 CLNS1A FOS RALY CNBP BDH1 AHCY CKAP2 ZNF565 SLCO4A1 SENP7 APBB1 GSTO1 RNF213 CDK13 CCAR1 FOSL1 POGLUT3 SKP2 ITGA2 TDP2 MYOM1 SRI ZNF334 KIF23 RPL28 AHCYL2 ZBTB10 ETV5 NXF1 JUNB FARP1 PAXBP1 WDR19 TUBB2A LUC7L TGS1 HNRNPF FBN2 RSL1D1 TEX9 CDH17 CPSF4 HSD3B1 LRRC3 ZBTB9 ARL3 CLSTN1 POLR1C TMC4 ACADSB GNPDA2 QRSL1 PIAS1 CIST1 NUMBL SCNN1G USPL1 TAF1A NUP35 DHFR ITLN2 MCM4 NME1 PYGO2 GNAI1 TIMP4 GRIK4 SLC10A4 EPHA4 HIBADH HNRNPAB CLK1 RTN1 DNAI3 PSME1 MCM6 PGM5 MMP14 CAV1 KRT6C WASF1 ZFP36L2 CAPN8 IL1A KCTD20 ZNF570 PRDM14 METTL6 DCAF5 JAM2 RNF128 CPLANE1 PBX1 CD47 UBE2O FOXO4 ATP5MC2 CRABP1 HSD17B10 RUVBL2 RBM23 RBMX TAMALIN CAVIN1 GLI3 CIITA NRG2 ZNFX1 ST6GAL1 ACSS3 MDH2 KDM5B CHCHD7 NTAN1 TRPV1 PRKG2 TRAT1 CCDC160 DIPK1C PLK3 TIMM44 DPH3 PPAN-P2RY11 UBE2S RTTN MCM3 HDAC8 SNRPA UPP1 COL7A1 TRPS1 PDHB SNRPG SRSF4 RBM8A RPUSD3 CBLL1 MAPKAPK3 DCAF7 EGFL8 UBE2R2 KIAA1191 TMEM184B CRYAB AMPH ASH1L FLAD1 RPS7 CBR1 TPBG ATP6V0A2 MMP9 DDN STRN3 PPP4R4 APCDD1 RPL18 CHAF1A DNAH11 SULF2 CTNNBL1 UPRT TNPO3 TSPAN2 CD53 MAP1A RBM4B WEE1 LMTK1 LRRC49 TIMM8B SNU13 IFT54 PARP1 CITED1 MBIP LRRN4 NOCT COQ2 KIAA0753 FBXO32 CTHRC1 CILK1 BAZ1B PCDH10 INHBA LRRC42 HARS1 SNAI1 DHX58 STOML1 PSMD13 PPM1B PFKFB4 GGT5 EMILIN2 FCGRT AGO1 CDC14B PITPNB MYH1 OTX2 HLTF MME HMGN2 ZNF518B KIF2A OSBP2 PABPN1 STMN2 FLRT2 KCNK1 NRDC L3MBTL2 PBK DDX27 SAMM50 FAU DNAJC24 ZNF23 C1QBP SEMA6C CRISPLD2 KBTBD2 KIF22 KLHL9 RPS25 RPS15A SRSF2 CKB PIP GATAD2A MRAP DMRT2 XPO7 ETS1 TOPORS KLF10 GADD45G INTS9 LGALS4 PRMT5 RPS21 WDR5 TRAF3IP2 NOL11 IGFBP2 CDO1 RABGAP1L BMP2 TMEM17 BMS1 EGR1 TMEM170A CENPT ETNPPL BRD7 DUSP5 POU2F1 INPP1 RPLP0 PI4K2A RPS26 RASSF10 RAB30 MYCL SLC4A7 BTG3 RTF1 PDE6C KDM1A CTNND2 MRPL49 PDCL2 AIDA ILKAP PIM2 TRABD ELP2 RPL13A UBL3 SKA3 CA13 IL19 LRR1 ZNF175 TMOD2 SERGEF NOL6 MBNL2 CFD TSLIG1 PPIL1 CDKN1A SF3B5 CISD1 PHLDB1 GLCCI1 UQCRH RPA3 CCDC137 DUSP1 DOCK11 ARHGAP15 TSC22D2 KLK7 AP1AR LARS1 CCDC42 CERS2 ALG1 POLR1F CYP1A1 LARP6 KLHL28 CWC22 TRIM56 N4BP2L1 CMKLR2 C3orf70 DUSP26 SELP MYO10 TMEM243 UNC119B MATR3 ZNF26 STK24 ARFGAP3 CRIPTO UPF2 HS3ST2 UBA52 HAS2 FOXP4 TRA2A SUPT4H1 TCAF1 LFNG IRF1 MACF1 NUSAP1 HS3ST5 DTWD1 MAOB SETX DPCD HNF4A HJURP RUVBL1 CASP6 PDK4 PRPF19 YLPM1 RTN4 VEZF1 KAT7 GOT1 TTC1 NPTXR SCAF4 RSF1 ME2 CDH24 ADAMTS19 CPSF2 DDX39A SEPHS1 AIMP2 POLR1G BARD1 BMP6 ADH6 MAP3K3 FEZ1 CRYM THBS4 SOD2 APLF ROCK2 DRC4 UBIAD1 BAMBI GPR68 NFIL3 MATN2 SBDS QPCT SULT1C2 CSNK2A2 IFFO1 IFT122 GRSF1 RNF187 RPL35 TPST1 DDX23 MPHOSPH8 TM4SF1 SOSTDC1 ZSWIM6 FARSB POLR3H HDDC2 ERCC5 IFITM2 RPS5 RPL18A MPP3 SELL GFM1 CRNKL1 CIAPIN1 PRDM9 SCNN1B PTPN18 CCDC86 METTL21A GPRC5B PHYH AGER EEF1B2 NDUFA6 TCF3 LHFPL6 PI3 CCNE1 CDV3 NCAPG MLYCD CIPC CCT7 DCK ORC6 ELOVL6 UPF3A TIFA RAB11FIP2 ITFG2 IL6 LMO4 ING4 RAB39B TPD52L2 FGD1 SOX5 POU3F1 APOA1 NOC3L LZTFL1 CXCR4 ZMYM5 KLF5 PRC1 CD8B GATA4 DAXX WRAP53 MVP LIG3 RACK1 BBS2 GLRX2 FGFR2 GJC1 UTP18 ABCG1 HLCS ADAMTS5 HNRNPDL ALS2 NR5A2 TBPL1 NDUFA10 LRP12 PGAP6 ATXN1L RPL15 NOP2 ID1 OSGEPL1 DPPA4 RPS27 AMPD1 FOXA3 ZC3H13 RRN3 ARMCX4 KLHL24 TSPAN3 TOP2A ID3 ZBTB21 MTERF3 TIMM13 HSPA14 HSPA1A PLS3 MYB PI4KB RANBP1 UCK2 SEMA4A RCAN1 GPT2 GNA12 AMZ2 TRIM38 UBE2G2 IDH2 TENT5B GCM1 PRSS12 HMGN5 XIRP2 SERTAD1 KIT CCDC117 GNG4 PCDH8 IGFBP4 MEPCE CNP ZNF280B TNRC18 VSNL1 STARD3NL LTN1 MRPL24 ARHGAP33 ACTR6 DCTN5 BMPER GLUL SNX11 PIAS2 MRPL18 SEMA6D SFPQ ERI1 FBXO15 BRD8 KLF17 TAPBP PHETA1 MRPS7 DHX35 RPL29 AK4 SGK1 RTN3 ALDH2 REV3L METTL5 RAD21L1 CCDC18 RPS19 PSMB2 PAFAH1B1 ZNF296 NUP43 KLRC1 THY1 RHEBL1 ORC1 ZC3H14 EID3 ECE1 KRT7 ITGAE RBM11 LRRC8D ALDH9A1 TTLL1 ZDBF2 PUS7 SERPINB4 TCEA1 SLC4A11 MSH6 MIS18A DNMT1 SPARC LHB SLC35E3 EEF1G PRP4K CCN2 PGBD5 MAP1B RPL36A PHF23 C1orf35 ZNF318 CBFB NFS1 MIA EXOSC4 SNRNP200 STEAP3 CSNK2B GPATCH11 NIPBL KIF3C LLPH A2M NAIP HNRNPK ACAA2 KLF13 NCAPH DNAJC17 HNRNPA0 SERF1B HDGF EPC2 ANAPC7 TSPYL1 NUP85 HDGFL1 TKTL1 HDGFL3 DTYMK CLP1 SUSD3 PINK1 ZBTB44 FUS PGAM1 ZSCAN16 LYZ ROBO4 RPA2 CHIC2 DNAL4 PSIP1 SCHIP1 SERPINB6 AP1S2 BTG1 MRPL37 NRP1 SYF2 TMOD1 SOBP H3-3B NUDC TCF12 MNS1 STOML2 PSMC6 CACNA1G FOLH1 SRPK1 STC1 STK38 LIX1 TSPAN33 ACTG2 NOP56 GFM2 SNAPC1 NAE1 ELF2 PPP1R3A FLT3 RNF175 DR1 SVOP EZH2 PTS GOLM1 SCML4 IFT27 FBXO31 F2RL1 TFRC R3HDML ALKBH5 SMAD6 GKAP1 USP44 LACTB FOXA2 ISG20L2 CIDEB ANP32A DCTPP1 PPP1CC ZFP36 PDSS2 ACSF2 IER5 OTUD1 ZNF292 SLC35D2 SEPTIN9 RPL31 EFNB3 DDX10 NIFK PWWP2A PTPN12 IL6R ZRANB1 ENY2 VGLL1 TNFRSF12A STBD1 KIF15 GALNT10 CHST2 MED31 GPANK1 ISL2 SNRPC PCF11 PDXP RPL7L1 ZHX3 ARHGAP35 B9D1 MUC3A SVBP MOB3C ZNF710 PRKRA MTTP FAT4 RIOX1 GLI1 RPL6 SHISA5 TGIF1 ATP8A2 SASH1 FOXK2 ZCCHC17 CCNG2 TMEM216 STAMBPL1 LGALS8 UBAP2 CLDN11 SMG1 ARHGAP5 COL18A1 CNTLN MAL ASF1B HASPIN GRAMD1C PRSS16 IQCF3 CDK20 MFAP5 GPR160 SCRN3 TAF12 GNB5 LHX6 PDE6A CFB PGD ZNF566 AKAP1 TKT RRP1 PDCD11 BCAS2 GIMAP1 ZBED5 LMO2 EFNA4 APEX1 VSTM2L PLK2 LAS1L HDAC1 GJA1 KCTD1 SEMA4G GPC4 PDGFRA GP2 DNAJA1 ZNF529 SOX2 POLR2F DUT CDC42EP4 SCARB1 ZNF668 ADGRA3 DUS4L CCDC88A NDUFA7 SRRT RIC8B FN1 NR4A2 PRPS1 PPRC1 ADAMTS9 C4orf46 CMTR1 FAM32A THOC6 HIVEP3 LYSMD2 GSDME HNRNPA1 FAM241A SART1 NME7 PLD3 SLC7A3 FGF12 MXI1 MBD4 DPPA3 TXNDC17 C8A UBAP2L CALCOCO2 SV2B GPATCH4 ATXN7L1 DHX29 SLC7A7 NID1 FGF19 TIPARP S100B HSPB8 GZMK CWC25 EAF1 MRPL52 CD68 REEP4 NBAS TMX2 FCF1 RNF135 KLHL12 DLG5 GPCPD1 PNRC1 DRC2 EIF2B2 MAT2B FMR1 ATXN2 APOOL STAG1 APPL2 SEPTIN3 NR4A1 IL6ST CD74 SLC20A1 OCA2 LRAT MYL9 AARS1 KIRREL1 EED NSMCE1 PPP1R14A PSMA7 SERPINH1 GRAMD1B CNKSR3 NAV1 S1PR1 SRPK3 SLC28A1 PSMD6 CETN3 ITLN1 CAMTA1 RPL39 DEPDC7 RANBP10 MRPS17 CCNC PPP4R2 AURKB MARVELD1 PHF5A KCNT1 IL4R DCAF12 PTDSS1 DENND5B VCPIP1 RBBP6 ATP1A3 RASSF5 SF3A3 SLC26A3 CCNB1IP1 FBL TMEM51 PITX2 RGS2 IMMT SLC16A12 COASY KLF4 RBBP5 DCP1A FGFR4 NOL10 VSIG2 TMEM167B BCOR JAM3 BRPF1 PPM1K ZFAND5 OLFM2 SDS IRX5 LXN ADD2 GLIS2 CUL1 CUL4B STAG3 HESX1 RBKS JARID2 MMD CNRIP1 ZNF281 CCNYL1 CDK7 PLXNC1 ZNF286A NEUROD1 INO80 MTA3 ELL2 ALPL UNG NUP107 BTK TSEN2 FRG1 RBBP4 MRPL54 SPIC SMARCE1 UTP15 SPDYC POP5 SLIRP PFKM FGF2 SNCA C12orf75 TAF7 FKBP1B CXCL14 MYO19 RBM7 UQCRQ DBI UBAP1 MTFR2 RFC1 CDK9 PLEKHA2 KMT5B EIF3B NUBP2 CEBPD F11R BCL3 RBM39 RWDD1 RANBP3 SMYD3 CFAP184 PLA2G5 DPP8 BAG6 PWP2 ITK SPOCK1 ZNF420 CEP89 FAM53C SMG5 TP53BP1 SLC1A3 CD9 TCOF1 FCER1G CENPL TECRL RANGRF MRPL34 AKIRIN1 GTF2A2 DYNLL1 ZNF394 BPNT1 PTCD3 RFC2 CES3 FMNL1 PTCH1 PNMA2 ARL6IP6 PPM1E ZNHIT1 DKKL1 PHC1 POLR2H KDM6A APOBEC3B FLRT3 ABCC3 BRCA1 GMNN PA2G4 GABPB1 ZNF711 SLC13A3 TMEM120A LRRIQ1 SYCP3 HNRNPD NUP210L SNRPN PUDP TMEM37 EIF4G3 TAC3 TGM2 SULT1A1 ANKRD50 BHLHE41 L3MBTL1 PDYN DUSP10 RPL7A LIPA CARD19 DNAJB1 TUBB ZNHIT6 ADH5 PTMA POLG2 ALDH18A1 KLHL15 RBFOX2 KLB ANGPTL2 WDFY2 SRSF6 SULT1C4 MRPS18B FEM1A ERAS SARNP RAD54B RPLP2 DCAF6 RGS4 TTC27 MAP3K6 SRPK2 RPS2 KDM2B POLR3A MTARC1 EXPH5 ZNF326 IFITM3 GUCA2A CCPG1 DKK1 TXNL4B TMEM143 MRPL43 BBX CTSC ERRFI1 OGT HMOX1 RUFY1 IQCK TCF7L2 BBOX1 CAPN2 PMM1 PDCL CCL24 YWHAG ABHD17A KDM5C YY1 ABO RPL34 PALM2AKAP2 MPC1 RYBP ZNF260 FYN GPR65 CLIC6 SMO SNRPA1 MCM5 CCNB2 HNF1B PACC1 OCIAD1 ZNF639 COL4A2 UTP11 METTL16 MPZL2 RLBP1 RPLP1 SCAF11 MGARP WDR12 ZNF428 WNT11 LRRC47 GABARAP NAP1L5 POLE3 CD59 PPFIBP2 RARA REEP2 BHLHE40 BNIP3L IMP4 NOB1 TNFSF14 EDN3 COL9A2 NACA GNG7 TERF2IP AMIGO2 MSX1 TRIM27 FBXW7 RBMXL2 ADORA2B RSPO3 SGIP1 ZIC2 GINS3 RAP2B PRDM1 ANP32B ABCC4 STMN1 IFNGR2 MYO5C MAD2L2 MS4A8 TCHHL1 NADK2 HEY1 NLK PEA15 SIRT6 STAG2 CDCA7 CHP1 THBS1 ZNF24 BPTF MCUB MAP3K12 ATAD1 MKRN1 RNF114 GADL1 TERF1 HSPB1 TNKS2 MYH2 MOCS2 SLC4A3 RPS8 FXYD6 FBXO5 SETD2 CFAP20 SNAPC5 TACC2 DHRS7 MAP1LC3B SLC1A5 HSPE1 CC2D1B NINJ1 MYO9A PCOLCE2 SNRPB2 GEM MAT2A SLC7A8 P2RY14 SH3BGRL

Column: pone.0225801.s022.xlsx-S6b_Table-S6b_Table_List_of_genes_upregulated_in_TE_compared_to_ICM
Genes (1795): SKA2 CCNJ GPD2 FAM120B UEVLD ATP6AP1 TAX1BP1 TPI1 CBY1 TSPAN7 SLC35B2 REEP3 USP3 TNK1 WWP2 USP8 FRMD4A S100A5 HERPUD2 SLC28A3 CNDP2 SLX1A RHOU CAST AP2A2 BEX3 ATP1A1 ADGRD1 HSPB3 KLF6 ELF4 ESRP2 LPCAT4 SEC24D SSH3 TMEM60 RNASEK ACTA1 UBE3B PAWR CPEB2 BIN2 FBLIM1 SLC46A1 BLOC1S6 SNX18 TMEM45B COPA FAM149B1 ASL SPIRE1 SEC61A2 HADH COL22A1 ANKRD29 RIMS3 SLC66A2 GOLGA4 ACOT2 DNAJA4 SLC30A5 TMCC3 SLC15A1 BTN3A2 NUB1 MCOLN2 ARL5A CISD2 COL1A2 MANSC1 TMEM42 ATP6V1H LAP3 SMTN STAR PRR15L UNC13D MC1R LRRFIP2 TMEM119 WWC1 SCARB2 IRF7 HTRA2 ADNP2 PHF20 CDC42BPG CHORDC1 EFHD2 WIPF1 GOSR2 SLC38A11 IBTK LATS2 PATJ MAN2A2 TMEM150A ARPC1B AOX1 MEIG1 TMEM14C HACD1 ARID3A RIMKLA NCOR1 PLPP5 CLDN12 PERP SYNJ1 TMEM41B COL4A5 CLDN1 TGFBRAP1 TMEM14A EIF2AK3 DSG2 B3GNT3 ARF1 RAB2A SPTLC1 RNF216 ETNK2 SYDE1 GCLM SLC10A1 PTPRA PARD3B PKD2 CPNE3 CCDC93 CDC50B ALDH7A1 PJA2 ANOS1 FERMT2 ELAVL1 NBEAL1 TFEB RAB11A TMED7 AGPAT5 IRF5 SLC15A4 XKR8 ENPP1 FBXL2 CAMK2D UBQLN1 TLCD1 USP25 LPCAT2 PLD5 TMEM179B PLCD3 PFKL ITPK1 LOXL2 INTS6L BCAR1 SDR39U1 PPP1R13L KPNA1 SMURF2 ROGDI TRMU SLC30A2 GANAB UGCG MAP4K3 GCSH CMPK1 CHFR IL10RB ABHD6 TP53INP1 MAP7 MOCS1 RCN2 IFT88 DNASE1L2 RAP1GDS1 MMP11 SNX6 TIGAR HEXB CTH TBCEL FAM110A CDX2 CMBL GNS PTPN5 CYP19A1 SNX8 MAPK8IP2 NT5DC1 CALB1 SHISA2 APOH EZR METRNL MRGPRX2 KRT8 ITFG1 RHOC SPAG9 RDH11 NCEH1 SNX10 STYX CDKN3 DELE1 ALDH1L2 KLHL26 STX12 CGN FAM8A1 ACOT4 DLC1 ARHGAP45 CD164 ACAT2 GCNT4 DIDO1 EML2 VPS36 CLCN3 DENND10 PARP12 ABCB1 TUBGCP4 SLC17A5 NUDT22 SLC25A51 MACROD1 WDR18 ARV1 FAHD1 EPS8L1 ELF5 KRT19 GHITM HERPUD1 SEC63 CDYL2 SBF2 TMEM192 LACTB2 NDFIP2 EPB41L4A MFSD1 FBH1 PATL1 LAMA1 MUC20 ARID5B LRRC41 ELMO3 MAN2B1 NEU3 ELF3 CDIP1 PKP2 NAPG ADO MACROH2A1 CPTP ADRB2 DPM1 MMP12 TFDP2 PSEN1 AASS LRP2 CHKB CTPS1 NR1H2 SCIN AMOT PGRMC1 ST7L CCDC68 FHOD3 VPS39 PRCP CYP4F2 AIF1 PRKCG RFC5 SEC22A LAMC1 TRAM1 NUAK2 EFS KDELR3 IL20RB IDE TRIM21 RAB11FIP5 TMCO1 PHF19 NTAQ1 SLC37A4 SCO2 NBN MGST2 MTMR4 MCM3 ACOX1 HOXB4 SGK3 RNF146 LRP10 CALD1 RNF167 RIOK3 TAP2 ATP8B1 TNIP1 ANO10 GRINA PARM1 HEATR6 RAC2 MCUR1 SMPDL3A SFN GPRC5C NIPAL2 ANO9 TNNC2 ODF2L TM2D1 PACSIN1 UBASH3B ATF7 CHST1 CYP27C1 SERPINI1 ZFAND3 FSHR ASAP2 SNX24 NR2C1 PLSCR1 USP43 YWHAG SLC66A1 UBQLN3 DTWD2 SYT4 IGFL1 CLIC1 IGF2BP3 PGLYRP2 SVIL DHTKD1 SLC34A2 ULK3 TXNDC5 LPCAT1 FDFT1 PRPSAP2 CRELD1 CHPF ZBTB24 GAS6 BIRC3 SEMA4D AGPAT3 DCTD TMBIM6 FADS3 KDELR2 MNMIP1 NUDT17 BLOC1S4 TMTC4 P4HB PDK1 CARM1 S1PR2 SLC30A1 KRCC1 MGAT4A SLC16A1 AKTIP PTPRJ FNDC3B HMGCS1 DENND2A TBC1D24 SLC7A5 HIVEP2 ELOVL5 BFSP1 POLH POLR3GL PACSIN2 RASA2 RIPK2 DPH6 CLGN PLA2G4A PRMT3 SH3BGRL2 LTBR SLK PSMD10 AGAP3 KIF1C ACO1 SH3GLB2 BRCC3 LARGE1 EPN2 CTSA RNF145 ABHD14A WRNIP1 STAMBP CYP2S1 SLC31A2 PSMC5 CRYL1 PIGM ARHGEF12 COQ2 GDPD2 TMEM92 ATL2 SEL1L PPP3CC DSCAML1 EPHX3 TGFB2 SPCS3 HDHD3 LRPAP1 POLM TMEM87B IL6 MAPK14 CBL SLC16A13 ZFP36L1 S100A10 COBLL1 ESS2 YDJC PEX11A GTF2I PPIC AQP4 XPA ENDOD1 FLVCR2 ELMOD3 CAMSAP1 RAB15 CCL26 CEP350 FOLR2 SMYD2 TMEM52 SCARA5 VAV3 CLDN4 SFXN4 VAPB ARHGEF16 PIAS2 TRIM7 ANXA2 MSRB1 GLB1 PDIA3 RETREG2 KCTD9 SLC35F5 RHPN2 WWC2 PIP4K2A LEMD2 METTL13 SERPINB8 SLC13A2 DQX1 SERPINB1 CTSH CRYZL1 MALT1 PRDX3 GOLGA2 TAGLN2 CHN2 DNAJC3 BCAT2 ITGB5 TCAF1 AGPAT4 PPP1R3D ACAA1 TFAP2A SREBF2 HERC3 YBEY SLAIN2 NEDD9 GCGR AP3B1 VAMP4 BNIP3 ACP5 NPRL2 PCYT2 POMGNT2 PLIN3 CPA4 AUP1 GADD45B SLC25A16 ZNF512 DAB2 ADAMTSL4 XRCC4 CYRIA EPHB6 ANXA3 RMND5B ZDHHC16 CSRP2 CLEC4E LY6G6C SACK1D ALDH4A1 ATG2A SLC30A4 NID2 ATP1B3 SLC16A7 AKAP8 INSIG2 HKDC1 UBE2E3 COX6B2 SYAP1 BAIAP2 COTL1 NEK7 MANBA MYO1D OSBPL8 CLIC3 DAPL1 SETD6 DOLK TMEM161A OSTF1 APC TMEM35A LYRM7 NRBP2 SNX12 RHOBTB3 ZNF219 ZBBX TMEM64 P4HA2 DCAF11 CD36 TPP1 SURF4 THRB TGFBR3 DNM2 SDF2L1 JPT1 LRBA CALML5 HSD17B11 MPDU1 LPAR3 MYO1C URAD FUCA1 PRKAG2 VMP1 AKR7A2 KLHL22 TESK2 GALC PDIA6 NUDT14 LMNA EDEM2 PTGDS FDX1 CCDC152 FBXO6 PIGS RAB11FIP1 TMEM127 TMEM106B C1GALT1 SKAP2 BCO2 BTBD6 H2BC21 PKIA ITPR3 TMEM144 SLC11A2 VPS33B MPG SLC2A3 SLCO2A1 GPLD1 VEGFA PIGT DNAJC16 MARCHF6 RIDA HACD4 PROX1 MBLAC1 MAP2K1 PGAP3 GAB1 PRUNE2 NCLN SHE ATP6V1B2 STAU1 TOR3A CLMP MYBPC3 CLDN23 MICALL1 ZNF655 EGLN1 TRAPPC9 PON2 SEC16A ASAH1 GSTA2 PRSS23 RAB29 CGREF1 MTUS1 GOLM2 DRAM2 SPSB1 URGCP ZNF470 TUBGCP3 PIGK ATP2A2 BPHL TM7SF3 PPL FDPS EIF4E3 HMBS RTL6 IQGAP2 PFKFB3 ELF1 PGP OSBPL7 OTUD7B PPP6C EXTL3 NSMCE3 VWA1 SLC25A5 CORO7 SCPEP1 GATA3 LONP2 CCDC47 SLC22A5 SAT1 DEGS1 STOM SUPT3H FAT1 LRP8 PXMP4 FAF1 PLEKHA6 UNC5B NEBL PLAC8L1 SGPL1 ATP13A5 SLC43A2 PLAC8 RAB18 PTGS2 CHMP1B RBBP8 NAAA MSRA MAD2L2 VASP PLA2G15 RAB12 FBXO25 DNMT3B HOMEZ NUDT12 P2RY2 JAGN1 SLC66A3 ZYX GM2A FURIN HCK TACR1 ANXA11 DSTN PICALM POGLUT2 DNASE1L1 CLTA TMEM181 ZFP1 CTNS DDX17 ANXA6 SOAT1 TMEM54 FBF1 PTPN9 ZNRF1 DNMBP PLPBP SIGIRR PRKAA1 SERAC1 FYB1 ADGRL3 DDT TMX2 HS6ST1 MBTPS2 ASRGL1 MED20 ATP6V0A4 MET NPEPL1 RAB25 SNAPIN ADGRG1 MAP2K6 ZNF236 MPZL1 SYNGR1 B3GNT2 ZFYVE21 TALDO1 FKBP15 SPHK2 DMXL2 DLGAP3 PRRG2 ARHGEF3 GUSB PRRC1 TLE1 SEMA4F MPP3 PLCB3 RAB31 TNFSF10 HDAC6 TMEM161B GOLT1B SLC75A1 TAF4B EDEM3 ARRB1 SGK1 BICDL2 SCN1A STX17 SERPINB5 MUC1 TMEM62 CAPG CYP11A1 KCMF1 PNPLA2 ARSG EPHB3 TNFRSF12A ERAP1 NUCB2 LDHA PFKFB1 SLC31A1 PIP5K1C DSP MIOS ABCB8 PLCE1 ACADL ABHD12 DENND1A REEP5 BEX5 RAB4A ASCL2 DHDH MACROH2A2 PM20D1 ABLIM1 ZSCAN12 ATP6V1B1 SCD STT3B SS18 CCND2 MTMR10 AQP11 ARVCF RALA PLA2R1 CENPI VCL CDH26 MYOF DNAJB9 PC RNH1 TIMP2 GGH ADPGK ENPP4 APLP2 B4GALT1 TMT1A TMEM79 VAMP8 ZNF75D PRODH OSGIN2 TBC1D2B RHBDD1 DYNLT3 CTNNB1 TBC1D13 SLC35G1 PROCR VOPP1 MAPKAPK2 BDNF NPL MICALL2 SYVN1 FADS2 PSTPIP2 SLC9B2 GALNT11 PAQR4 LCK TRB CCR4 MAPK4 PDZK1 NFU1 LDOC1 TPPP SRGAP1 MOSPD2 MIB2 NDN PMVK SH2D5 CREBL2 RNASET2 DPM2 MACC1 PTPRK VPS37A MSX2 SLC52A3 ATP6AP2 SLC39A2 LGALS3BP ARSB PLEKHF1 PDCD6IP VMAC PRKCH MANF PRNP INSIG1 BCAS4 OTUD3 USP30 SREBF1 AKAP7 MXRA7 NCOA1 ARSA MAN2A1 SLC25A30 BIN1 EAF1 FPGT GALR1 ERBIN PEDS1 NFKB1 LRRC8E ARPC5 GNPTG SLC29A3 SIRT5 SUSD1 AGTRAP PDGFA LRRK1 ENOSF1 CALM1 CPT1C RAPGEF2 UBE2Q2 DGKH PRPH TSPYL4 TPRA1 CYB5A ALDH1A3 WSB1 SLC35A3 PPM1M SPTAN1 PLAU VPS37B PTGES CLN8 IFI30 FDXR SLC26A4 GADD45A EXOC4 TEC RPE SCEL WFDC1 TAP1 NEU1 CRIP1 CNNM3 CIZ1 NIPSNAP3A NUPR1 PI4K2B LRRFIP1 PPOX CLDN8 ACTR3 STXBP6 NICN1 MERTK DPP4 RNF5 TMEM175 RCAN2 ANKH RAB9A GBA1 ABHD14B CHCHD5 SLC9A6 NPY1R AGPAT2 STN1 RNF115 RIT1 DERL2 GPX6 SLC71A1 CFI PCBD1 WBP2 REPIN1 PDPN RTL8C ACSS1 WLS SIKE1 TSPAN12 GLIPR1 LITAF TTLL12 ATP6V1A TC2N GATA2 SNX2 BSPRY DTD1 UBR4 YIPF5 ANXA8 DPEP1 IER3IP1 CRLF3 MTMR1 ELOVL1 CLEC1A SMAD1 ATP13A2 VPS26A CEP97 WSB2 HPCAL1 EXOC6 COX20 SLC38A6 RNF149 MAPK13 TCEAL9 TRIM63 GYG1 PTP4A2 FUT8 GAREM1 PDGFB MYO5A NUDT9 ADSS2 TMEM125 C1orf146 SERGEF DGAT1 SRM AP2B1 DLX4 GNB1 ZNF106 ZNF154 PLLP AP3S2 CDC50A BAMBI IL33 LNPK ALOX15 YWHAQ CRYZ B4GALT5 TMEM9B CYP3A5 IL2RA LAMP1 MTMR9 CNOT12 RNF26 LHFPL2 FMNL3 CCDC89 MSRB3 VEGFB ACP1 TPD52L1 TOR2A NPC1 RPRD1A NAGK ITGA3 FAM3A ASB11 SERINC5 GNA14 GOLGA1 MTFMT WNT4 CREG1 CCDC13 IQGAP1 GDPD5 GPX4 GLA KLHL7 MTARC2 FICD SPAM1 TSC22D4 GALE ZDHHC21 CDKL5 ADIPOR1 MBOAT1 AFAP1L2 LRIG3 BCAP29 WNT6 RAB11FIP4 ITPR2 TACSTD2 ABHD16A SLC13A4 SYPL1 BCAT1 TENT5B TMEM106C MPZ CDK14 DPP7 UAP1 HTATIP2 MTHFD2 CXCL5 ANXA4 MYADM KRT18 MBP HEYL SLC27A2 APRT FMNL2 ZZZ3 PLEKHO2 SBSPON CALR DIRAS1 ABCD2 DAP CCNY BCAS3 SRXN1 PLAC9 ZNF74 LY6E RRAGC MAPK8IP1 ABCA3 DTNBP1 TUBGCP5 KDSR PCSK5 SLC7A6OS ATMIN SHROOM4 SCP2 CSGALNACT2 CAP1 MYL7 TYRP1 PDLIM4 CTSD BMP7 CORO1C TMEM126B RNF121 ANKRD46 SLC40A1 MSMO1 RUFY3 CPXM2 GBP4 B4GALT3 ERGIC1 AK1 HDDC3 TNNI3 IMPA1 RNFT1 PGRMC2 CCDC158 FBXW11 MTHFD2L NHLRC3 HOPX ZXDC BAG2 NOS2 HINT3 WDFY2 EXOC2 DUSP3 IKBIP ZNF34 NAXD SWAP70 PPP2R3A CTDSPL RAB8B NUP214 KSR1 MVD TUBB6 LIMS2 RSRC1 ITPRID2 SLC5A6 STARD13 EXOC7 CELF1 MAP1LC3A GPR37 ALG2 NHERF1 SLC9D1 SRSF5 PRSS22 TMUB1 RILP LIMA1 WDR1 YIPF6 PEPD B3GNT4 ASXL1 CYB5R3 LRRC1 SPART NSDHL RAB7A VMA21 SLCO2B1 TNFRSF21 FAM177A1 MOCOS KRT80 GRAMD2B LANCL1 ACTC1 AS3MT DENND2D TFAP2C ITM2B PLS1 HAO2 SARAF OGFRL1 MMGT1 ATP6V0A2 CLDN6 ELAC1 MRFAP1 FBXL12 SLC41A2 ANXA1 LIPH FAHD2A PDHA1 CAPZB CASD1 BTF3L4 HSD3B1 ARPC1A SERPING1 TM4SF1 DMXL1 SERINC2 AKR1A1 GSTA4 S100A14 HSD17B7 DHCR7 HACD2 MTCP1 SEC11C ACTN4 C9 TPD52 SGPP1 PEX11B GRHL1 TMEM165 ERO1A BOK TAOK3 MAP3K20 DOCK7 FAM3C FGD4 BOLA1 SLC35C1 TMEM86A ITGB7 ERLIN2 MYSM1 BTBD3 PLEKHA4 ADAM9 GALK2 TP53I13 TM9SF4 CLN3 INVS CTSB ATP8A1 ECHDC1 EPAS1 LOXL4 SLC25A40 CIAO1 GOPC B3GALNT1 TMEM135 UBD PDIA4 SERTAD4 MMP23B CD46 LEPROT PKP4 SUSD2 MYO6 CAMLG ASAP1 MAPT SMPD3 KBTBD6 FSTL1 ATP6V0D2 DNAJB2 PIGO LRIG1 SMARCA4 CYP3A4 UHRF2 ARL8B NEIL2 TLE3 MTMR11 ATP6V1G3 INPP4B TMEM167A RTP3 WBP4 NLRX1 BTBD1 GOT1L1 SLC25A21 MINPP1 PECAM1 OTC ALDH3A2 NCOA7 DHX34 DUSP6 DSG3 GALM RNF13 TCIRG1 QSOX1 LCP1 COMT ASH1L RHOQ EHD1 NFE2L1 LDAF1 BRMS1L SMARCD3 EPB41L5 PIGP CCL17 PLEKHF2 ANLN UCN3 LRRN2 TMED4 SPPL2B ABHD2 IL1RN TRAPPC12 TSPAN13 FOXK2 SERPINB9 EIF2S3 ZFP37 PDXK DECR1 ACSL3 PLA2G6 GLDC LARGE2 PLEKHM2 NPDC1 LMAN1 TMEM120B SNTB2 FASN TGOLN2 RILPL1 CELF6 PIGG CLIC4 HEXA MSN MAGI2 SLC7A4 CTSV PTPRG AIFM2 SACM1L HNRNPLL PAK1 RCAN3 ACSL4 RALB FBXW5 LIMK2 ARHGAP24 MAPK3 PTPN3 ATP6V1G1 GDE1 ERBB3 GRK5 SPAG1 CDK10 TXN SLC4A2 L3MBTL3 ZC3HC1 ADI1 ACY1 THUMPD3 S100A16 EXT2 SRD5A3 C1GALT1C1 PIGF ZNF189 CANT1 BCKDHB ACSL6 APP CRAT TSPAN6 SQLE MBNL3 LRRC45 PPARD PIAS1 FBXW2 DOCK5 GAPDH ZNF165 GCNT1 SLC23A1 ZDHHC3 CCDC120 TXNDC16 MIF4GD GRIK1 CD151 AGA MRAS RAP1A PEX19 ZDHHC9 GFRA2 GDPD1 LIN7B UGT1A1 TAB2 MAGI3 CCN2 CTSZ FAABTP PACSIN3 SLC33A1 PARP9 TPPP3 FCSK PPP1R13B PYGO2 MGAT4B TPM4 PGAM2 PPIF SPIRE2 GOLGB1 ATM BTBD19 YPEL5 PI4KA WDR48 PHF2 ARHGAP18 MGST1 ABCC2 VAMP7 GRHL2 RASSF7 TBC1D8 SLC37A1 PTTG1IP DSC2 SMAGP ABCC5 CASP2 PLCL2 ATG5 SH3YL1 ADGRG6 ST6GALNAC2 IMMP2L TFB1M CFL2 ABCG5 TOLLIP HERC2 AP1B1 RPN2 DACT1 IL18 ERLIN1 SLC2A5 CLASP2 STXBP3 IGF2R REV3L KHDRBS1 SLC61A1 TUFT1 CLIP1 RAB24 NSMAF FABP5 STK38L PILRA SIL1 SCUBE3 SLC1A1 PHETA2 HMGCR CARNS1 DDHD2 CRYBG2 STAP2 SELENOP CCNE2 MTHFD1L LRCH1 ADIPOR2 FUBP3 PHOSPHO1 SYNPO P2RX4 CCNF TMC7 AGTPBP1 FGD5 CHAMP1 LGALS3 TBL2 ATP6V0B ZDHHC7 PAQR8 RNASE1 MLH1 NF2 NAPEPLD OPTN MPPE1 RIN3 STX7 BICD1 CRADD JUP CNDP1 MAFK DEGS2 CUTC TMED10 GGCT OVOL2 ENPEP RCSD1 PLEKHH1 CTSL INPP5D FHL2 GPSM2 MYO1B TCF19 SH3GL1 SOWAHA NFE2L2 SNX4 OSGIN1 DENND3 DBNL GZF1 LMO1 RAB1A UXS1 IL36RN RALBP1 CYP51A1 PITPNA CEBPD PPM1L KYAT1 SLC44A2 F2 FHL3 ITFG2 ADGRG2 SLC8B1 RAP2C KMT5A LDLR EEA1 ACLY PLPP6 CPE TOM1L1 KAT6B NFYB PTPRF EBAG9 SNX21 SEMA4B TRIM2 PPM1H NADK KCTD11 UBE2D4 STRN3 ZNF596 SLMAP TCEAL8 MOB4 MCFD2 DLD ALDH5A1 SLC29A2 COMMD10 MFSD8 WNT2B PTGR1 GPAA1 ASPH CSNK1D PSD4 COQ5 TM2D2 PROM1 MGRN1 SEC14L1 TUBB2B SULT1E1 UGT1A6 NRG1 MAL2 BPNT2 TUBB2A GIN1 TAT THEM4 DOCK1 C6orf120 ATP6V0C GPM6B DNMT3A MTMR2 POLR1G SC5D CDC42SE2 PLXDC2 IFNAR2 ING5 CTTN SH3BP5 SPRED1 LAMP2 SHTN1 TCTA BMPR1A SEPTIN7 DAPK1 PGAP1 WDSUB1 ALS2CL HYAL1 FRRS1 SMG1 ATG4A CHL1 CLDN7 CNN2 SLC39A9 HMOX2 FTSJ1 ADAM19 PRR5 AHNAK TMEM139 DCXR TUT1 MYLK ZNF624 LSS SLC39A14 MYL6 RAB22A MOB3B TEAD3 NAGA HS1BP3 COBL OSBPL5 EPB41L3 PLXNA3 SDC1 LIN7C VSIG10 PEX7 PBXIP1 GALNT1 AKAP13 AKR1B1 CLCN4 RUSC1 TXNIP PIGN DAZAP2 STIM2 QPCTL PAGE4 IMPACT PALS1 TEAD1 MT1E CLTC PPP1R21 BTG3 ALAD RBM24 R3HCC1 PDZRN3 DNAJC25 RHOV USO1 SLC19A3 GNPDA1 NEDD4L IDI1 S100PBP RNF11 CASP9 TLN2 TBC1D14 RIMKLB METTL14 ADAM10 PITPNM1 TLK1 MID1IP1 CPD SYNE2 CCDC85C ATP12A DLX3 CLN5 TMEM50B TMEM43 S100A11 SHPK TJP2 FRMD6 ENPP3 TJP3 HPDL HERC1 GIPC2 PRSS8 SH3KBP1 PIGU RDH14 PLEKHB2 NAALAD2 LZTR1 DNASE2 EDEM1 FILIP1L TMPRSS4 NGEF SCAMP2 HEBP2 GCA ANKRD44 SLC7A6

Column: pone.0225801.s022.xlsx-S6c_Table-Unnamed_4
Genes (189): AHCYL2 PUS7 IL6ST SCARB1 CNRIP1 PSIP1 IL6R SLC4A7 CCL24 LARP7 MYH1 RPA3 UPP1 PFKFB4 SORL1 RSL1D1 CYGB PTN CILK1 LMO2 KDM2B FNBP1 PRDM14 MED31 MID1 ARF5 GFPT2 PACC1 UNG DPYSL2 PGAP6 NES MPHOSPH8 MRPL49 LFNG GPCPD1 CDC42EP4 BAZ1B BEX2 AKAP12 CD47 AKIRIN2 NID1 SNRPG SOX2 PSMB3 KIT TRAP1 DCK SPRY2 IGFBP2 OCA2 TKTL1 FGFR4 CBR3 PLIN2 STAT3 ID1 MSH2 GNG11 CHSY1 GLUL STARD3NL HNF1B CIPC CAV1 KCNK1 HNF4A CD8B C3 PECR ADD2 CA4 GRSF1 PFKM CIDEB PTMA UCK2 RRAD KDM5B CSTB ENY2 HLTF ARG2 ADH5 TGM2 MAOB STBD1 DGAT2 CACHD1 ETS1 PAXIP1 SLC39A10 COL4A1 PMM1 RPIA KANK2 MYOM1 ADGRA3 A2M SUOX SSB TNRC6A KAT7 GSC LGALS4 TSKU COL18A1 EMILIN2 SLC1A3 KRT7 ZIC3 BTK RTF1 CYP1A1 SRPK1 OSBPL6 PDGFRA PLK2 SPIC PITX2 IMP4 NOLC1 HDAC8 MMD RPL15 DYNC2I2 DPYS SH3BGRL PPP2R2B PGD FABP3 ZMYND8 ZNF462 JARID2 NANOG H3-3A CMKLR2 FN1 S100B CDH2 EDN3 GJA1 L3MBTL2 KLK7 HNRNPDL OTX2 SH3GLB1 PNMA2 PRDM1 TIFA GNAI1 TACSTD2 RPL7L1 HERC5 IGFBP4 LAPTM4B DDIT4 ZBTB44 GRP CRIPTO MEIS2 RCL1 NME4 MAP1LC3B FYN SMARCA2 ORC1 MS4A8 STK38 CDCA7 STMN1 ZBTB9 FXYD6 FEZ1 POLR1C IRF1 LRAT ARL3 FLRT3 GPR68 CD59 SCD5 UBE2E1 CHEK1 HNRNPA0 PSME1 TNFAIP6 MAP7D3

Column: pone.0225801.s022.xlsx-S6d_Table-Unnamed_4
Genes (209): UGCG NEDD4L SNTB2 CAPG TMEM125 MAL2 SHISA2 CTSB NDFIP2 ENDOD1 ACLY ERAP1 AASS MSMO1 IDI1 FBLIM1 WSB1 HEBP2 RALBP1 HMGCS1 RAP1A GATA2 FKBP15 RHPN2 FASN COBLL1 LRRC8E RAP2C MYO1B ANLN ATP6V0A4 LRP10 ASRGL1 RCAN3 HMOX2 VOPP1 FBXO6 FERMT2 S100A14 PLLP P2RX4 SGPP1 SH3BP5 PITPNA FLVCR2 CLIC4 ASAP1 ITPRID2 PRSS23 NUP214 TMEM120B BCO2 AKR7A2 RIMKLB DSC2 NPC1 SLC2A5 TJP2 ENOSF1 HIVEP2 SMPD3 LIMA1 SLC23A1 SEC11C AKR1B1 SELENOP GAB1 DHCR7 SLC35G1 ANXA3 SLC41A2 ACSS1 RAB25 PERP NCOA1 ERGIC1 RCN2 RDH11 SLC22A5 MUC1 NAAA GRHL1 ASPH CYP11A1 MPZL1 ENPP1 PLA2G15 FABP5 TACSTD2 FAT1 GLB1 MYO1D ATP8A1 NID2 MANBA DSP DAB2 PTPN3 IRF5 CTNS ERLIN2 PTPRF TMEM52 ALDH1A3 CTSA SYVN1 LAMP1 TOR3A IFI30 SLC46A1 LAMA1 SPART ABHD2 ALDH1L2 ALDH3A2 GOLGA4 MOCOS MCOLN2 ACSL6 INPP5D SLC25A30 KYAT1 SH3BGRL2 PRSS8 KAT6B CD46 CLDN23 ASL PLS1 GPLD1 OSTF1 COTL1 CAST CALD1 SCD PPP1R13L FGD4 TMEM79 HSD17B11 ANXA8 THEM4 STIM2 SH3KBP1 CANT1 BCAT1 MLH1 SLC8B1 MYLK LDLR SLC75A1 HMGCR SLC16A1 PICALM GATA3 SLC40A1 NSDHL CLEC4E JPT1 ENPEP MICALL2 CARM1 WSB2 METRNL DLX4 CDIP1 WLS MRAS ATP6V1A PAGE4 EFHD2 AQP11 LONP2 SCP2 CGN SEC22A PTTG1IP LAMC1 METTL13 SCIN STX12 SLC1A1 SNX10 SERPINB5 ATP13A5 SLC17A5 ENPP3 ABCA3 NEU1 ARHGAP18 MAPK14 CALR ELF1 ACAT2 FADS3 DNMBP PDIA3 SH3YL1 PSTPIP2 MAN2A2 PKP2 TMEM86A SLC44A2 STT3B ERO1A NRBP2 KCTD9 CENPI GCA CLN8
